Source: Rummagene, which extracts columns of genes from supplementary tables. Genes are given as human symbols even where the study used another organism, and not in the table's order.

Genes (83): MYB DDIT3 SLC38A1 HAMP SLC1A5 NQO1 ALOX15 HSPA5 NCF2 SLC2A14 TP63 PRKAA2 HSPB1 CAV1 MAPK3 G6PD HELLS YY1AP1 PLIN2 GLS2 ENPP2 RRM2 ZFP36 HRAS SLC7A5 IL6 NRAS MT3 HSF1 AKR1C3 ZNF419 MT1G STEAP3 RPL8 NNMT FANCD2 FADS2 DUSP1 ACSL4 EMC2 FTH1 CDKN2A STMN1 AKR1C2 ASNS SLC1A4 TXNRD1 NOS2 NOX1 SQSTM1 CAPG SRC FTL GPX2 ALB SLC2A6 TUBE1 SRXN1 ABCC1 MAFG CS ZFP69B AKR1C1 DUOX1 MIOX NOX4 ALOX15B NF2 ATF3 BAP1 AURKA DDIT4 DNAJB6 SLC7A11 TFRC PTGS2 PML ALOX12 SLC2A1 EGLN2 NOX5 AIFM2 DRD4
Column: Table2.XLSX-diff-gene
Caption: Click here for additional data file

Paper: PMC9149379
